Paper: PMC7441524
Source: Rummagene, which extracts columns of genes from supplementary tables. Genes are given as human symbols even where the study used another organism, and not in the table's order.

Column: LSA-2020-00772_SdataF1.3.xlsx-Fig_1E-PROBE
Genes (493): ABI1 ABL1 ACOD1 ACTB ACTG1 ACTR2 ACTR3 ADA AIM2 ALPK1 ANKRD17 APOB APPL1 APPL2 ARPC1A ARPC1B ARPC2 ARPC3 ARPC4 ARPC5 ARRB2 BAG6 BAIAP2 BAX BCAR1 BCL10 BCL2 BIRC2 BIRC3 BLK BRK1 BTK BTN1A1 BTN2A2 BTNL2 BTNL9 BTRC C1QA C1QB C1QBP C1QC C1RL C2 C3 C4A C4B C5AR2 C7 C8G C9 CACNA1F CACNB3 CACTIN CARD11 CARD9 CASP8 CAV1 CBFB CCR7 CD14 CD160 CD19 CD22 CD226 CD247 CD276 CD28 CD300A CD300LF CD36 CD38 CD3D CD3E CD3G CD4 CD46 CD47 CD55 CD79A CD79B CD81 CDC42 CEACAM1 CFB CFH CFI CFP CHUK CLEC4E CLEC7A CLU CMKLR1 CMTM3 CNPY3 COLEC10 COLEC11 COLEC12 CPB2 CPN1 CPN2 CR1L CR2 CREBBP CRK CRKL CSK CTLA4 CTSB CTSK CTSL CTSS CUL1 CYBA CYFIP1 CYFIP2 CYLD DAB2IP DDX60 DENND1B DHX58 DMBT1 DOCK1 DUSP22 DUSP3 EIF2B1 EIF2B2 EIF2B3 EIF2B4 EIF2B5 ELF1 ELF2 ELMO1 ELMO2 EP300 EPG5 ERBIN ERMAP ESR1 EZR F2 F2RL1 FADD FBXW11 FCER1G FCGR2B FFAR2 FGA FGR FLOT1 FOXP1 FOXP3 FPR2 FYB2 FYN GATA3 GCSAM GFI1 GPATCH3 GPLD1 GPS2 GRAMD4 GRAP2 GRB2 HAVCR2 HCK HEXIM1 HMGB1 HRAS HSP90AA1 HSP90AB1 HSP90B1 HSPA1A HSPA1B HSPD1 ICAM2 IFIH1 IKBKB IKBKE IKBKG IL1B INAVA INPP5D IRAK1 IRAK2 IRAK3 IRF1 IRF3 IRF4 IRF7 ITCH ITGAM ITGB2 ITK KCNN4 KLHL6 KLRK1 KRAS KRT1 LAT LAT2 LAX1 LBP LCK LCP2 LGALS3 LGMN LGR4 LIME1 LIMK1 LPXN LRRC14 LRRC19 LSM14A LTF LY96 LYN MALT1 MAP2K6 MAP3K1 MAP3K7 MAPK1 MAPK3 MAPKAPK2 MAPKAPK3 MASP2 MATR3 MAVS MEF2C MFHAS1 MS4A1 MUC1 MUC13 MUC16 MUC19 MUC2 MUC20 MUC3A MUC4 MUC5B MUC6 MYD88 MYH2 MYO10 MYO1C MYO1G NCK1 NCKAP1 NCKAP1L NCKIPSD NCOR2 NECTIN2 NFAM1 NFATC2 NFKB1 NFKBIA NFKBID NFKBIL1 NFKBIZ NLRC4 NLRP6 NLRX1 NOD1 NOD2 NONO NOP53 NPLOC4 NR1D1 NR1H3 NR1H4 NR4A3 NRAS OTUD4 OTULIN PAG1 PAK1 PAK2 PAK3 PAWR PAX5 PDE4B PDE4D PDPK1 PELI1 PGLYRP1 PGLYRP2 PHB1 PHPT1 PIK3AP1 PIK3C3 PIK3CA PIK3CB PIK3CD PIK3R1 PIK3R2 PIK3R4 PJA2 PLA2G6 PLCG1 PLCG2 PLCL2 PLD2 PLEKHA1 PLPP4 PLSCR1 PQBP1 PRAM1 PRKACA PRKACB PRKCB PRKCD PRKCE PRKCH PRKCQ PRKD2 PRKDC PRNP PROS1 PSEN1 PSMA1 PSMA2 PSMA3 PSMA4 PSMA5 PSMA6 PSMA7 PSMA8 PSMB1 PSMB10 PSMB2 PSMB3 PSMB4 PSMB5 PSMB6 PSMB7 PSMB8 PSMB9 PSMC1 PSMC2 PSMC3 PSMC4 PSMC5 PSMC6 PSMD1 PSMD10 PSMD11 PSMD12 PSMD13 PSMD14 PSMD2 PSMD3 PSMD4 PSMD5 PSMD6 PSMD7 PSMD8 PSMD9 PSME1 PSME2 PSME3 PSME4 PSMF1 PSPC1 PTK2 PTPN2 PTPN22 PTPN6 PTPRC PTPRJ PTPRS PUM1 PUM2 PVRIG PYCARD RAB11FIP2 RAB29 RAB7B RAC1 RAF1 RAP1A RAPGEF1 RBCK1 RBM14 RC3H1 RC3H2 REG3G RELA RELB RFTN1 RGCC RIGI RIOK3 RIPK1 RIPK2 RNF125 RNF31 RPS27A RPS3 RPS6KA3 RPS6KA5 RSAD2 RTN4 RUNX1 S100A1 S100A14 S100A8 S100A9 SARM1 SCIMP SEC14L1 SERPING1 SFPQ SH2B2 SIN3A SKAP1 SLA2 SLC39A10 SLC46A2 SMPDL3B SPG21 SPPL3 SRC STAP1 STK11 STOML2 SUSD4 SYK TAB1 TAB2 TAB3 TANK TBK1 TEC TESPA1 THEMIS THEMIS2 THY1 TICAM1 TICAM2 TIFA TIRAP TKFC TLR1 TLR2 TLR3 TLR4 TLR5 TLR6 TLR7 TLR8 TNFAIP3 TNFRSF21 TNIP1 TNIP2 TNIP3 TRAF3 TRAF6 TRAT1 TRIL TRIM15 TRIM5 TSPAN6 TXK TYRO3 UBA52 UBASH3A UBB UBC UBE2D1 UBE2D3 UBE2N UBE2V1 UBQLN1 UFD1 UNC93B1 VAV1 VAV2 VAV3 VTCN1 WAS WASF2 WASL WDFY1 WIPF1 WIPF2 WIPF3 WNK1 XIAP XRCC5 XRCC6 YES1 ZAP70 ZC3H12A ZCCHC3
